Paper: PMC3833291
Gene lists read by software from the paper's tables and supplementary files (Rummagene). Names were converted to human gene symbols, whatever the organism studied; row order is not kept.

Column: 1756-3305-6-325.nxml--Monitoring_station
Caption: On each monitoring station, three domiciles were sampled (D**1**)  Geographic coordinates of sand fly sampling pointsMS1D2D3MS2D5D6E1E2MS3D8D9
Genes (7): MAB21L3, ADAM8, ACKR2, DIO2, CENPX, UBA7, DIO3
